Paper: PMC6617431
Source: Rummagene, which extracts columns of genes from supplementary tables. Genes are given as human symbols even where the study used another organism, and not in the table's order.

Column: medi-98-e16170-s001.doc-1-Gene
Caption: Supplemental Digital Content
Genes (25): ABCA4, BMP4, CPAP, CRISPLD2, EIF2B3, EPHA3, FGFR2, IRF6, KIF20B, KRTAP5-4, MEF2A, MROH7, MTHFR, MYH9, PARVA, PAX7, PDGFC, PKP1, REG3A, SEC16A, SPRY2, SYNE3, TEX11, TTN, YOD1

Column: medi-98-e16170-s001.doc-2-Gene; medi-98-e16170-s001.doc-3-Gene; medi-98-e16170-s001.doc-4-gene
Caption: Supplemental Digital Content
Genes (27): ABCA4, BMP4, CPAP, CRISPLD2, EIF2B3, EPHA3, FGFR2, IRF6, KIF20B, KRTAP5-4, LACTB, MEF2A, MROH7, MTHFR, MYH9, PARVA, PAX7, PDGFC, PKP1, RECQL5, REG3A, SEC16A, SPRY2, SYNE3, TEX11, TTN, YOD1
